Paper: PMC9712660 (part 1 of 3)
Source: Rummagene, which extracts columns of genes from supplementary tables. Genes are given as human symbols even where the study used another organism, and not in the table's order.

Column: 41598_2022_24985_MOESM1_ESM.xlsx-A549_Top_5-Esomeprazole_DN
Caption: atlas indicates that esomeprazole targets stromal cells while pirfenidone targets epithelial cells (Supplementary Table **S1**)  Supplementary Information
Genes (2141): AAMDC, AAMP, AASDHPPT, AATF, ABCA7, ABCB1, ABCB6, ABCC1, ABCD1, ABCF1, ABCF3, ABHD4, ABI1, ABLIM1, ABR, ACAA1, ACADSB, ACO1, ACO2, ACOT13, ACOT9, ACOX3, ACSL1, ACSL5, ACSL6, ACTN1, ACTR10, ACTR6, ACVR1, ACVR2A, ACYP2, ADA, ADARB1, ADCK2, ADCY9, ADGRA3, ADGRG1, ADGRL2, ADM, ADSS2, AEBP1, AEN, AFG3L2, AGA, AGAP1, AGAP2, AGBL5, AGER, AGL, AHNAK, AHNAK2, AIF1, AIMP2, AKAP12, AKIRIN1, AKR1C3, AKR7A3, AKT1, ALCAM, ALDH1L1, ALDH2, ALDH6A1, ALKBH1, ALOX5AP, AMOTL2, AMPD3, AMPH, ANAPC10, ANK3, ANKEF1, ANKRD17, ANKRD2, ANXA10, ANXA3, ANXA6, AOC2, AP1AR, AP2M1, AP2S1, AP3B2, APBB2, APH1A, APH1B, APOBR, APOL2, APOL6, APOLD1, APPBP2, APPL1, APPL2, APRT, APTX, ARAF, ARAP1, ARB2A, ARC, ARF4, ARFGEF2, ARGLU1, ARHGAP10, ARHGAP33, ARHGAP4, ARHGAP44, ARHGAP6, ARHGEF1, ARHGEF10L, ARHGEF6, ARID3A, ARID5A, ARL5A, ARL6IP1, ARMC1, ARNT2, ARPC1B, ARPP21, ARRB1, ARSD, ARSF, ART3, ASAP1, ASB6, ASCC1, ASCC2, ASIC3, ASPH, ASPSCR1, ASS1, ASXL1, ATAD2B, ATF3, ATF5, ATF7IP, ATG13, ATG5, ATM, ATOX1, ATP10A, ATP1A3, ATP1B3, ATP2C2, ATP5F1A, ATP5F1C, ATP5MC2, ATP5PF, ATP6V0A1, ATP6V0E2, ATP6V1E1, ATXN7, ATXN7L3B, AUTS2, B3GNT3, B4GALT2, B4GALT6, B9D1, B9D2, BACH1, BAG2, BAG6, BAK1, BAZ2B, BBC3, BBIP1, BBLN, BBS10, BCL10, BCL11A, BCL2L1, BCS1L, BDH2, BHLHE40, BHMT2, BICRAL, BID, BIK, BIN2, BLTP2, BLTP3B, BMAL2, BMP5, BMPR1A, BMPR2, BORCS6, BRF1, BRINP2, BSDC1, BSN, BST2, BTBD1, BTK, BUD31, BZW2, C11orf24, C1QL1, C1orf115, C2, C21orf91, C2CD2, C2CD2L, C2CD3, C9orf40, CA2, CAAP1, CAB39, CABP1, CACNA2D1, CACNA2D3, CACNB2, CACNB3, CACNG3, CAD, CADPS2, CALCOCO1, CALR, CAMK2A, CAMKV, CAMSAP1, CAP2, CAPN15, CAPNS1, CAPRIN2, CARD10, CARHSP1, CARS1, CASP8, CAV1, CAV2, CBFB, CBLN1, CBX3, CCDC134, CCDC15, CCDC68, CCDC88C, CCDC90B, CCL13, CCL19, CCL20, CCL21, CCL4, CCL5, CCN4, CCN5, CCNA2, CCNE2, CCNG1, CCNI, CCNT1, CCNT2, CCR2, CCR7, CCS, CCSER2, CCT4, CCT6B, CD1A, CD22, CD320, CD3E, CD4, CD68, CD7, CD72, CD74, CD83, CD99, CDC123, CDC14B, CDC23, CDC25A, CDC42, CDC42BPA, CDC42EP2, CDH2, CDK13, CDK20, CDK5R2, CDK6, CDKN1B, CDKN1C, CDKN2B, CDV3, CEACAM1, CEACAM6, CEBPB, CEBPD, CEBPZ, CELF3, CELSR1, CELSR2, CELSR3, CEP112, CEP131, CEP152, CEP170, CEP43, CERS2, CERS6, CETP, CFAP20, CFB, CFH, CFLAR, CFP, CHAD, CHAF1A, CHAF1B, CHCHD2, CHD1, CHD8, CHGA, CHGB, CHI3L1, CHKA, CHMP2B, CHMP4A, CHMP6, CHP1, CHP2, CHRNB1, CHST1, CIRBP, CKLF, CLASP1, CLCC1, CLCN3, CLCN4, CLCN7, CLDN15, CLDN3, CLDND1, CLEC2B, CLIC4, CLIP4, CLOCK, CLPB, CLSTN3, CMTM6, CNIH3, CNIH4, CNNM2, CNNM4, CNOT4, CNOT8, CNTN2, CNTNAP1, CNTNAP2, COASY, COG5, COL15A1, COL16A1, COL17A1, COL4A1, COL4A3, COL4A5, COL4A6, COL5A2, COL9A3, COMMD4, COPB1, COPS3, COPS5, COPS7A, COPS8, COPZ2, COQ10B, COX11, COX7A1, CPA3, CPM, CPPED1, CPSF7, CPVL, CR2, CREB1, CREB3L1, CREBZF, CREG1, CRELD1, CRELD2, CRISP3, CRISPLD2, CRLF3, CRTC3, CRY1, CRYM, CRYZL1, CSF1, CSF1R, CSNK1D, CSNK1G2, CSNK2B, CST3, CST6, CST7, CSTA, CSTPP1, CTAGE9, CTF1, CTIF, CTNNAL1, CTNNBIP1, CTSZ, CUL2, CUL4A, CUL5, CUL7, CX3CR1, CXCL10, CXCR6, CXXC1, CXXC4, CYB5A, CYB5R2, CYB5R4, CYBB, CYCS, CYP2E1, CYP2J2, CYP46A1, CZIB, DAAM2, DAB2, DACH1, DACT1, DAD1, DAG1, DALRD3, DAP3, DAPK1, DAZAP1, DBI, DBN1, DBP, DCAF11, DCAF8, DCLRE1A, DCLRE1C, DCN, DCP2, DCPS, DCUN1D2, DDA1, DDAH1, DDB1, DDB2, DDHD2, DDOST, DDX18, DDX50, DECR2, DENND5B, DENND6B, DESI1, DHDDS, DHRS1, DHTKD1, DHX29, DHX40, DHX57, DIAPH2, DICER1, DIDO1, DIPK1A, DIRAS3, DLST, DMAC2, DMAC2L, DMPK, DMTF1, DMXL2, DNAJB14, DNAJC2, DNAJC4, DNAJC6, DNALI1, DNM2, DNMT3B, DNTTIP2, DOCK1, DOCK2, DOCK3, DOCK9, DOK1, DOLK, DOP1B, DPAGT1, DPF1, DPH2, DPM2, DPT, DRAP1, DRG1, DROSHA, DSC2, DSCC1, DSG3, DSP, DTL, DTX4, DTYMK, DUSP5, DUSP6, DUSP7, DUSP8, DVL1, DVL3, DYNC1I1, DYNC2H1, DYNC2LI1, DYRK1B, DYRK4, DZIP1, E2F5, E2F8, E4F1, ECE1, ECHS1, EDA, EDEM1, EDEM3, EDNRA, EDNRB, EEF1B2, EEIG1, EFEMP2, EFHD1, EFNB2, EHHADH, EHMT1, EHMT2, EIF3L, EIF4A1, EIF4EBP2, EIF4ENIF1, ELAPOR1, ELAVL3, ELAVL4, ELF1, ELK3, ELL, ELMO3, ELOVL6, ELP5, EMC6, EMC8, EML2, EML4, EMP1, ENG, ENGASE, ENO3, ENPP2, ENPP4, ENSA, EPAS1, EPB41L1, EPB41L4B, EPCAM, EPHB6, EPN2, EPS15L1, ERAP2, ERBB2, ERF, ERLIN2, ERO1A, ERP29, ERP44, ESM1, ESR2, ESRP2, ETAA1, ETHE1, ETNK1, ETNPPL, ETV4, EXOC2, EXOC3, EXOC7, EXOG, EXOSC5, EXOSC9, EXPH5, EXTL1, EXTL3, F2R, F2RL1, F3, FABP3, FABP4, FADS1, FAIM2, FAM110B, FAM110D, FAM13A, FAM163A, FAM168A, FAM168B, FAM169A, FAM174C, FAM20B, FAM216A, FAM234B, FAM32A, FAM3C, FAM50A, FAM53C, FANCE, FANCG, FANCI, FANCL, FARP1, FAXDC2, FBL, FBXO28, FCGR2B, FCGRT, FDPS, FECH, FER, FES, FGF2, FGF9, FGFBP1, FGFR1, FGFR4, FHL3, FHOD3, FIBP, FIG4, FJX1, FKBP10, FKBP14, FKBP1A, FKBP4, FLAD1, FLNB, FLOT1, FLVCR2, FMOD, FMR1, FN3KRP, FOCAD, FOS, FOXJ3, FOXRED2, FPGS, FPR3, FRMD4A, FRMD4B, FSD1, FSTL3, FTSJ1, FTSJ3, FUCA1, FUT8, FXR1, FXYD3, FYB1, FYN, FZD2, FZR1, G6PC3, GABARAPL2, GABBR1, GABRA2, GABRB3, GABRG2, GAD1, GAL3ST1, GAMT, GAP43, GAR1, GARRE1, GAS1, GAS2L1, GAS7, GATA4, GCC2, GCLM, GCNT1, GDAP2, GDI1, GDI2, GDPD3, GEMIN6, GFER, GFOD1, GFPT2, GFRA2, GGA3, GGCT, GHR, GIT1, GLA, GLB1, GLI2, GLI3, GLIPR1, GLMN, GLO1, GLRB, GLT8D1, GLTP, GM2A, GNA14, GNAI1, GNAI2, GNAL, GNG4, GNL2, GNL3, GNPTAB, GOLGA2, GOLT1B, GON4L, GOSR1, GOT2, GPBP1L1, GPN2, GPNMB, GPR107, GPR135, GPR153, GPR37, GPRC5C, GPS1, GPX4, GPX7, GRB2, GREB1, GRHL2, GRINA, GRM3, GSE1, GSN, GSS, GSTM4, GSTP1, GSTT2, GTF3C1, GTF3C4, GTPBP4, GUCY1B1, GYG1, GYG2, GZMA, GZMH, H2AZ1, H2BC5, H6PD, HADH, HADHA, HADHB, HAGH, HAND2, HAT1, HAUS3, HBEGF, HBS1L, HDAC1, HDAC3, HDAC6, HDAC7, HDDC2, HDHD3, HDLBP, HECA, HELLS, HEMK1, HFE, HIBCH, HIGD2A, HIP1R, HLA-A, HLA-B, HLA-DOB, HLA-DQA1, HLA-DRA, HLA-DRB1, HLX, HMBS, HMGXB4, HMOX2, HNRNPA1, HNRNPDL, HOMER2, HOXA10, HOXB2, HOXC13, HOXD10, HP, HPCA, HPGD, HPGDS, HR, HRH1, HRK, HS3ST1, HS3ST2, HS3ST3A1, HSBP1, HSD17B4, HSF1, HSF2, HSPA13, HSPA14, HSPA1L, HSPA5, HSPA9, HSPH1, HTN3, HTRA1, HUS1, HUWE1, IARS2, IBTK, ICA1, ICAM3, ICE1, ID1, IDH1, IDS, IER2, IFFO1, IFI27, IFIH1, IFIT5, IFNAR2, IFT122, IFT22, IGF2R, IGFBP2, IGFBP3, IGFBP6, IGHMBP2, IKBKE, IKZF2, IL15, IL1R1, IL1RAPL1, IL27RA, IL2RB, IL6ST, IL7R, IMPA2, INKA2, INSL3, INSM1, INSR, INTS1, INTS8, IQSEC2, IRAK3, IRF4, IRF5, IRF6, IRF9, IRS1, ISCA1, ISG20L2, ISLR, ISOC1, ITGA10, ITGA3, ITGA5, ITGA6, ITGAL, ITGAV, ITGAX, ITGB1, ITGB4, ITGB6, ITK, ITPKA, ITPKB, ITPKC, JAG1, JHY, JUNB, KATNA1, KATNBL1, KBTBD4, KCNAB2, KCNB1, KCND3, KCNE4, KCNJ16, KCNJ2, KCNJ3, KCNJ4, KCNJ8, KCNK3, KCNK5, KCNN3, KCNN4, KCNQ1, KCNS3, KCTD17, KCTD5, KCTD9, KDELR2, KDELR3, KDR, KHDRBS2, KHDRBS3, KHSRP, KIAA0040, KIAA0232, KIAA0319, KIAA0513, KIAA0930, KIDINS220, KIF1A, KIF21B, KIF22, KIF3C, KIF5A, KIFBP, KIN, KLC2, KLF5, KLF9, KLK1, KMO, KMT2A, KMT2B, KPNA6, KPNB1, KRIT1, KRT14, KRT17, KRT5, KRT6A, KRT6B, KTN1, KXD1, KYNU, L2HGDH, LAMA3, LAMA5, LAMC1, LAMC2, LAMP3, LAMTOR5, LANCL2, LAP3, LBH, LCP2, LDAF1, LDB2, LDB3, LDHB, LDOC1, LGR4, LGR5, LHPP, LIFR, LILRA3, LILRB1, LILRB3, LILRB4, LIMD1, LIMS2, LIN37, LINS1, LIPE, LITAF, LLGL2, LMNB1, LMO1, LMO2, LONRF3, LPCAT1, LPCAT4, LPIN1, LPIN2, LPL, LRFN3, LRIG1, LRP2BP, LRP3, LRP4, LRRC20, LRRC49, LRRC8B, LRRC8D, LRRFIP2, LRRN3, LSM7, LSS, LTA4H, LUC7L, LUC7L3, LUM, LYPD3, LYVE1, LZTFL1, MAB21L1, MAGEF1, MAGOH, MAK16, MAL, MAML1, MAN1B1, MAN2C1, MAP1B, MAP2K7, MAP3K13, MAP3K5, MAP3K9, MAP4K2, MAP7, MAPK11, MAPK13, MAPK1IP1L, MAPK8IP2, MAPK9, MAPRE2, MAPRE3, MAPT, MARCHF5, MARCKSL1, MARK1, MAST3, MAT2B, MBNL1, MBNL2, MBOAT2, MBOAT7, MCFD2, MCL1, MCM3AP, MCM4, MCM6, MCMBP, MCOLN3, MDFIC, MDH1, MEA1, MEAF6, MED20, MED27, MED7, MEF2D, MEIS2, MEPCE, MEST, METTL22, METTL25B, MFAP1, MFAP3, MFGE8, MFN1, MFSD6, MGAT1, MGAT2, MGRN1, MICAL3, MIF, MISP, MKNK2, MKS1, MLF1, MLH3, MLLT10, MLLT11, MLX, MLXIPL, MMD, MMP12, MMRN1, MN1, MOBP, MOCS2, MOG, MOXD1, MPG, MPHOSPH9, MPP1, MREG, MRNIP, MRPL17, MRPL18, MRPL23, MRPL28, MRPL34, MRPL35, MRPL46, MRPS10, MRPS11, MRPS22, MRPS34, MRPS35, MSH3, MSH6, MSL3, MSRB1, MSRB2, MST1, MT1F, MT2A, MTERF3, MTERF4, MTFR1, MTHFD2, MTM1, MTMR1, MTMR2, MTO1, MTPAP, MTR, MTRR, MTSS1, MUL1, MVB12B, MXD4, MXRA5, MYBPC1, MYCBP, MYCBP2, MYD88, MYH10, MYH11, MYL6B, MYO1B, MYO1D, MYO1E, MYO1F, MYO5C, MYOC, MZT2A, N4BP1, NAA10, NAALADL1, NACAD, NACC2, NADK, NAGA, NANS, NAP1L1, NAP1L3, NAP1L4, NAT10, NAV3, NBAS, NBPF10, NCAPD2, NCAPH, NCDN, NCKAP1, NCOA1, NCOA3, NCR3, NCSTN, NDNF, NDST1, NDUFA10, NDUFA8, NDUFB11, NDUFC1, NDUFS3, NECAP2, NECTIN2, NEDD4L, NEDD9, NEIL1, NEK4, NELFE, NENF, NEO1, NET1, NF1, NFASC, NFATC3, NFYA, NHLRC2, NHP2, NID2, NINJ2, NIPA2, NIPAL3, NKX2-2, NLK, NME3, NME4, NMNAT2, NMT1, NMT2, NOAZFP, NOC2L, NOC3L, NOL3, NOL9, NOLC1, NOP16, NOP2, NOTCH1, NOTCH2, NOTCH3, NOVA1, NPC1, NPDC1, NPRL3, NPTX1, NQO2, NR1D2, NR1H2, NR2C1, NR2E1, NR2F1, NREP, NRG1, NRGN, NSFL1C, NSL1, NSMAF, NSMCE4A, NT5DC2, NTAN1, NTAQ1, NUBP1, NUBPL, NUCKS1, NUCLEOLIN, NUDCD3, NUDT11, NUDT6, NUP188, NUP214, NUP37, NUP43, NUP54, NUP93, NUP98, NUPR1, NVL, NXPE3, NXPH4, OARD1, OAZ1, OCRL, OLFML2A, OLFML3, OPA1, OPA3, ORAI2, ORC3, OSBPL10, OSMR, OSR2, OTUB2, OTUD3, OVOL2, OXSM, OXTR, P2RY14, P3H1, P3H2, P3H3, P3H4, PAAF1, PACRG, PAF1, PALB2, PALLD, PAM, PAMR1, PAPSS1, PAPSS2, PAQR3, PARP12, PARP2, PARP4, PARP8, PARVA, PAX6, PAXBP1, PAXIP1, PBK, PCBP3, PCCB, PCID2, PCNX2, PCNX4, PCOLCE, PCP4, PCSK1N, PCSK2, PCSK6, PCYOX1, PDCD11, PDCD4, PDCD6, PDE10A, PDE1C, PDE2A, PDE3B, PDE6D, PDE8B, PDE9A, PDGFA, PDGFRA, PDGFRB, PDHB, PDIA3, PDSS1, PDSS2, PDZD8, PDZRN3, PEBP1, PER2, PER3, PERP, PEX1, PEX12, PEX6, PEX7, PFAS, PFDN2, PFKM, PFN1, PFN2, PGAP1, PGBD5, PGD, PGS1, PHACTR1, PHIP, PHKA1, PHKB, PHYH, PIAS3, PIERCE1, PIEZO2, PIGB, PIGF, PIGO, PIGR, PIGT, PIK3C3, PIK3R3, PIM2, PIN1, PIP5K1A, PIP5K1C, PIPOX, PITPNB, PKD1, PKD2, PKIA, PKMYT1, PKN1, PKP3, PLA2G4C, PLA2G5, PLAA, PLAC8, PLAGL2, PLCB3, PLD1, PLEK, PLEK2, PLEKHA1, PLEKHA6, PLEKHG3, PLEKHG6, PLEKHJ1, PLEKHM2, PLEKHO2, PLIN2, PLIN3, PLK1, PLLP, PLN, PLOD2, PLPP2, PLPP3, PLSCR3, PMEPA1, PMM1, PNISR, PNMA1, PNO1, PNPLA3, PNPO, PNRC1, PODXL2, POGLUT2, POLD2, POLD3, POLD4, POLDIP2, POLE, POLG2, POLH, POLI, POLR1C, POLR1D, POLR2E, POLR2I, POLR3B, POLR3D, POLR3G, POLR3K, POMP, POP7, PPFIA3, PPFIBP1, PPFIBP2, PPL, PPM1A, PPM1G, PPP1CB, PPP1R11, PPP1R13L, PPP1R15A, PPP1R2, PPP1R7, PPP1R8, PPP2R5B, PPP2R5E, PPP3R1, PPP4R3A, PPP5C, PPP6R1, PPT1, PQBP1, PRDM10, PRDX3, PRDX6, PRELP, PRKAG2, PRKCA, PRKCB, PRKCSH, PRKD2, PRLR, PRMT1, PRMT2, PRMT3, PRNP, PROCR, PROX1, PRPF18, PRPF6, PRPSAP1, PRR7, PRRG1, PRRG4, PRSS8, PRUNE2, PSAP, PSD, PSG2, PSMB4, PSMC3IP, PSMC5, PSMD11, PSMD14, PSMD4, PSMD5, PSME4, PSMG1, PSPH, PSRC1, PSTPIP2, PTCD3, PTGDR, PTGIR, PTH1R, PTPA, PTPN2, PTPN22, PTPN7, PTPRB, PTPRH, PTPRN, PTPRN2, PTPRO, PUF60, PUM1, PUM3, PUS3, PUS7, PXN, PYCARD, PYGO1, PYROXD1, QKI, QPCT, QSOX1, R3HDM1, R3HDM2, R3HDM4, RAB11FIP3, RAB15, RAB21, RAB25, RAB26, RAB27B, RAB29, RAB31, RAB38, RAB3GAP2, RAB4A, RAB5A, RAB5B, RAB8B, RABEP1, RABGAP1, RABGGTA, RADX, RAF1, RAI14, RALB, RALBP1, RALGAPA1, RALGDS, RALGPS1, RANBP10, RANBP6, RAP1A, RAP1B, RAPGEF4, RAPGEF5, RARA, RASGRP3, RASL11B, RASL12, RASSF2, RASSF4, RB1CC1, RBBP6, RBFA, RBM10, RBM15B, RBM19, RBM22, RBM3, RBM38, RBM8A, RBP1, RCAN2, RCN1, RCN2, RECQL, REPS2, REST, RETREG1, RETREG2, RETSAT, REV1, RFC3, RFK, RFX5, RGCC, RGS12, RGS7, RHBDD3, RHBDF1, RHOBTB2, RHOBTB3, RHOQ, RHOT2, RIBC2, RIC8B, RIF1, RIGI, RIOX2, RIPOR2, RLF, RMDN3, RNASE1, RNASEH1, RND3, RNF11, RNF125, RNF14, RNF167, RNF5, RNF6, RNFT2, RNGTT, RNPS1, ROBO4, RP2, RPL13, RPL13A, RPL22, RPL26L1, RPL27A, RPL3, RPL32, RPL35A, RPL36AL, RPL41, RPL7, RPLP1, RPP38, RPRM, RPS14, RPS2, RPS27A, RPS3, RPS3A, RPS4Y1, RPS6KA3, RPS6KC1, RPS9, RPSA, RRAD, RRAS2, RRP8, RSAD1, RSF1, RSRP1, RTCB, RTN2, RUFY3, RUSC1, RUSF1, S100A11, S100A12, S100A14, S100A8, S100PBP, SACS, SAFB, SALL1, SAMM50, SAP130, SAR1B, SATB1, SAYSD1, SBF1, SC5D, SCAF11, SCARA3, SCG3, SCMH1, SCML1, SCN2B, SCYL2, SDF2, SEC11A, SEC13, SEC14L1, SEC14L5, SEC22A, SEC23A, SEC24A, SEC61A1, SEC61G, SEL1L3, SELENOF, SELENOT, SELL, SEMA3C, SEMA4F, SEMA6A, SENP6, SEPHS1, SEPTIN10, SEPTIN11, SERBP1, SERP1, SERPINB1, SERPINB5, SERPINB8, SERPINE1, SERPINI1, SERTAD3, SETD2, SETD4, SFMBT1, SFN, SFPQ, SFRP1, SFRP4, SFXN1, SGK1, SGMS1, SGPL1, SGSM2, SH2B2, SH2D2A, SH3BP1, SH3GLB2, SH3TC1, SHANK2, SHCBP1, SHLD2, SHROOM2, SIDT2, SIK3, SIL1, SIN3B, SIPA1, SIRT2, SIT1, SKIC3, SLAMF7, SLC11A2, SLC12A2, SLC16A4, SLC16A6, SLC17A5, SLC1A4, SLC24A3, SLC25A1, SLC25A17, SLC25A28, SLC25A37, SLC25A6, SLC27A5, SLC27A6, SLC29A2, SLC2A1, SLC2A4RG, SLC31A1, SLC34A2, SLC35A2, SLC35C1, SLC35E3, SLC35G2, SLC37A4, SLC38A10, SLC39A14, SLC39A6, SLC49A3, SLC4A2, SLC6A15, SLC7A11, SLC7A5, SLC7A6, SLC8A2, SLCO4A1, SLIT3, SMAD5, SMAD7, SMARCA1, SMARCA4, SMARCD2, SMARCE1, SMNDC1, SMUG1, SMURF1, SMURF2, SNED1, SNPH, SNRNP25, SNRPD1, SNRPE, SNRPF, SNRPG, SNUPN, SNW1, SNX11, SNX17, SNX19, SNX2, SNX27, SNX3, SNX6, SOD1, SOD2, SOS1, SOWAHC, SOX4, SP2, SPA17, SPARC, SPARCL1, SPAST, SPATA2, SPATA6, SPON2, SPRING1, SPRR1B, SPRY1, SPSB1, SPSB3, SQSTM1, SRBD1, SRCAP, SRD5A1, SREBF2, SREK1, SREK1IP1, SRM, SRP72, SRPK2, SRPRB, SRRD, SS18L1, SSBP3, SSH3, SSNA1, SSR3, SSRP1, ST14, ST3GAL5, ST6GALNAC4, ST8SIA1, ST8SIA5, STAG2, STAM2, STAP1, STARD5, STARD8, STAT5B, STAU2, STK17A, STK26, STK39, STMN2, STRADA, STS, STUB1, STX10, STX1A, STX2, STX6, STXBP1, STYXL1, SUGP1, SULT1A1, SULT1A2, SULT4A1, SUMO1, SUOX, SUPV3L1, SV2B, SVIL, SWAP70, SYN1, SYNJ2, SYP, SYT1, SYT11, SYT13, SZRD1, TAB2, TACC1, TACSTD2, TAF1, TAF2, TAF5L, TARBP2, TASOR2, TBC1D10B, TBC1D16, TBC1D22A, TBC1D5, TBC1D9B, TBCCD1, TBCD, TBKBP1, TBX3, TCEA2, TCEAL4, TCF3, TCFL5, TCTN1, TCTN3, TDP2, TEAD3, TEAD4, TEDC2, TEFM, TELO2, TENT4A, TERF1, TESC, TESK2, TF, TFAP2C, TFDP1, TFPI, TGFBR2, TGIF1, TGM2, TGOLN2, THAP7, THOC5, THY1, TIA1, TIE1, TIGAR, TIMM13, TIMM17A, TIMM17B, TIMP4, TINF2, TKFC, TLN2, TLR2, TM7SF2, TMC5, TMED1, TMED3, TMEM106B, TMEM109, TMEM120B, TMEM158, TMEM183A, TMEM243, TMEM267, TMEM33, TMEM41B, TMEM45A, TMEM53, TMEM59L, TMEM62, TMEM70, TMEM94, TMEM97, TMEM9B, TMF1, TMPRSS4, TNFRSF10B, TNFRSF10C, TNFRSF10D, TNFRSF12A, TNFRSF14, TNFSF12, TNFSF9, TNKS, TNKS2, TNPO1, TNPO2, TNS1, TNS4, TOGARAM1, TOM1L2, TOP6BL, TOPBP1, TOPORS, TOR3A, TOR4A, TP53I11, TP53I3, TP63, TPD52, TPM2, TPM4, TPPP, TPPP3, TPSAB1, TPSB2, TPST2, TRABD, TRAF5, TRAPPC10, TRAPPC14, TRAPPC6A, TRIB1, TRIB3, TRIM2, TRIM24, TRIM29, TRIM5, TRIM62, TRIM66, TRIM68, TRIM8, TRIM9, TRIO, TRIP11, TRIP12, TRIP4, TRIT1, TRMT61B, TRPC1, TRPM2, TRPM4, TRPV2, TSC2, TSC22D2, TSEN2, TSEN34, TSG101, TSLIG3A, TSNAX, TSPAN1, TSPAN15, TSR3, TSSC4, TTC12, TTC13, TTC3, TTC31, TTC9, TTF2, TTLL3, TTLL7, TUBA4A, TUBA4B, TUBB2B, TUBB6, TUBD1, TUBG1, TUBGCP2, TUT7, TXNIP, TXNRD3, UBA5, UBA7, UBAP2, UBE2E1, UBE2G1, UBE2I, UBE2L3, UBE2Q1, UBE2V2, UBE2W, UBE3B, UBE3C, UBL5, UBR2, UBTD1, UBXN2B, UBXN4, UCHL5, UFM1, UGT8, UNC119B, UNC13A, UNC93A, UNKL, UPF1, UPK1A, UQCR10, URGCP, URM1, USO1, USP1, USP11, USP13, USP15, USP20, USP46, USP5, USP9X, UTP3, UVRAG, UXS1, VAC14, VAMP5, VANGL1, VAPA, VARS1, VAT1, VCAN, VEGFB, VEZF1, VGLL4, VOPP1, VPS13C, VPS35, VRK3, VTI1B, VWA5A, WAC, WASHC3, WASL, WBP1L, WBP2, WDFY3, WDR33, WDR41, WDR43, WDR46, WDR55, WDR6, WDR77, WDR82, WFDC2, WFS1, WIF1, WIPI1, WWP2, XAB2, XCL1, XRCC1, XRCC6, YAF2, YBX3, YES1, YIPF5, YJU2B, YWHAH, YWHAZ, ZBBX, ZBED1, ZBED4, ZBTB22, ZBTB35, ZBTB43, ZBTB7B, ZC3H12A, ZC3H13, ZC3H15, ZCCHC2, ZCCHC8, ZDHHC17, ZDHHC24, ZEB2, ZFAND6, ZFHX3, ZFP30, ZFP36L1, ZFPL1, ZFYVE26, ZHX2, ZIC1, ZMAT3, ZMYM1, ZNF10, ZNF12, ZNF133, ZNF134, ZNF140, ZNF174, ZNF175, ZNF180, ZNF200, ZNF207, ZNF217, ZNF24, ZNF267, ZNF365, ZNF432, ZNF638, ZNF646, ZNF669, ZNF7, ZNF750, ZNF787, ZNHIT2

Column: 41598_2022_24985_MOESM1_ESM.xlsx-A549_Top_5-Esomeprazole_UP; 41598_2022_24985_MOESM1_ESM.xlsx-vs_IPF-Esomeprazole_UP
Caption: atlas indicates that esomeprazole targets stromal cells while pirfenidone targets epithelial cells (Supplementary Table **S1**)  Supplementary Information
Genes (559): ABCB1, ABCC1, ABI1, ABLIM1, ABR, ACSL6, ACTR10, ACYP2, ADSS2, AGA, AGL, AKAP12, AKIRIN1, AKR1C3, ALCAM, AMPD3, ANKRD2, ANXA3, AOC2, APH1B, APPL2, ARC, ARF4, ARHGEF1, ARPC1B, ARSD, ASAP1, ASCC1, ASIC3, ASPSCR1, ASXL1, ATF5, ATG13, ATG5, ATP1B3, B4GALT2, B9D2, BAK1, BBLN, BCL10, BCL2L1, BIK, BLTP2, BMAL2, BRF1, BRINP2, BSDC1, BTBD1, BUD31, BZW2, C1QL1, C9orf40, CA2, CAAP1, CAB39, CALR, CAPRIN2, CARD10, CARHSP1, CARS1, CASP8, CAV1, CAV2, CBFB, CCDC134, CCDC68, CCDC88C, CCNE2, CCNT1, CCT4, CCT6B, CD320, CD72, CD74, CDC42, CDC42EP2, CDK20, CDKN1C, CELSR3, CERS2, CETP, CFAP20, CFLAR, CHAD, CHGA, CHGB, CHKA, CHMP2B, CHP2, CKLF, CLCN4, CLIP4, CNIH3, CNIH4, CNOT4, CNTNAP1, COG5, COL17A1, COL9A3, COPB1, COQ10B, CR2, CRELD1, CRELD2, CRLF3, CSNK1D, CSNK1G2, CSTA, CSTPP1, CTAGE9, CTNNAL1, CXXC4, DACH1, DAP3, DBP, DCAF11, DCLRE1A, DDA1, DDHD2, DDOST, DENND6B, DHX40, DIRAS3, DLST, DMAC2L, DNAJC2, DNALI1, DNM2, DOLK, DPH2, DRAP1, DSG3, DTL, DUSP5, DUSP6, DUSP7, DUSP8, DYRK1B, DYRK4, E2F5, E2F8, ECE1, EEIG1, EHMT1, ELAPOR1, ELAVL3, ELAVL4, ELF1, ELL, EMC6, EML2, EMP1, ENPP2, ENSA, EPAS1, EPCAM, ERF, ERP29, ERP44, ETV4, EXOSC5, EXTL3, F2RL1, F3, FABP4, FAIM2, FAM110D, FAM163A, FAM32A, FAM3C, FAM53C, FCGRT, FGF9, FGFBP1, FGFR1, FHL3, FJX1, FLNB, FPGS, FRMD4B, FSTL3, FXR1, FZR1, GABARAPL2, GAL3ST1, GAP43, GARRE1, GAS2L1, GATA4, GCLM, GCNT1, GFOD1, GFRA2, GIT1, GLB1, GLTP, GNL2, GOLGA2, GPBP1L1, GPN2, GPR107, GPR135, GPRC5C, GRB2, GSN, GYG1, HBEGF, HDAC1, HLA-A, HLA-B, HLA-DOB, HLA-DRA, HLA-DRB1, HMOX2, HOMER2, HOXA10, HOXD10, HP, HR, HRK, HSBP1, HSF1, HSPA1L, HSPA5, HSPH1, ICA1, ID1, IER2, IFI27, IFT22, IGFBP6, IKBKE, IL27RA, INSL3, IRF9, ISCA1, ITGA10, ITGA3, ITGA6, ITGB4, JUNB, KBTBD4, KCNN4, KCNQ1, KIDINS220, KIF1A, KLC2, KLF9, KRT14, KRT5, KRT6B, KXD1, LAMA3, LAMA5, LAMC1, LAMC2, LAMTOR5, LBH, LDB3, LGR5, LHPP, LIPE, LLGL2, LMO1, LONRF3, LPCAT4, LPL, LRFN3, LRP4, LRRC20, LRRC8D, LSM7, LYVE1, MAGOH, MAN1B1, MAP1B, MAPK11, MAPT, MARCHF5, MBNL2, MBOAT2, MCL1, MDH1, MEAF6, MED27, MEF2D, MICAL3, MISP, MKNK2, MKS1, MMD, MMRN1, MOBP, MOG, MRPL17, MRPL18, MRPL34, MRPL35, MRPS22, MSL3, MT1F, MT2A, MTERF3, MTSS1, MUL1, MVB12B, MYCBP, MYO1E, MYO5C, NAALADL1, NACAD, NANS, NAP1L4, NAT10, NCAPH, NDST1, NDUFA8, NDUFS3, NECAP2, NEDD9, NEIL1, NIPA2, NIPAL3, NKX2-2, NOC3L, NOL3, NOP2, NR1D2, NR1H2, NRG1, NSL1, NUBP1, NUP188, NUP37, NUP98, ORAI2, OSMR, OXSM, OXTR, PACRG, PARP12, PARP2, PARP4, PCBP3, PCCB, PCNX2, PCSK1N, PCSK6, PDCD4, PDE8B, PDE9A, PDHB, PDIA3, PDSS2, PDZD8, PER2, PER3, PFDN2, PIERCE1, PIGB, PIGO, PIGR, PIGT, PIP5K1A, PKIA, PKN1, PKP3, PLA2G4C, PLAGL2, PLEK2, PLEKHJ1, PLEKHM2, PLLP, PLPP2, PMEPA1, PNO1, PNPO, PODXL2, PPM1A, PPP1CB, PPP1R2, PPP1R8, PPP2R5B, PPP5C, PPP6R1, PPT1, PRDM10, PRMT3, PRNP, PROX1, PSMD5, PTPA, PTPRB, PTPRH, PTPRN2, PUM3, PUS7, PXN, PYGO1, PYROXD1, QSOX1, R3HDM2, RAB21, RAB5A, RAB8B, RABGAP1, RABGGTA, RALGDS, RALGPS1, RANBP6, RAP1B, RARA, RASSF2, RBM38, RBP1, RETREG1, RFK, RFX5, RHBDD3, RHOBTB2, RIBC2, RLF, RNF14, RNFT2, RNGTT, RRAD, RRAS2, RTN2, SAFB, SBF1, SCARA3, SCG3, SEC14L1, SEL1L3, SELENOF, SERBP1, SERPINB1, SERPINB5, SERPINB8, SERPINE1, SFMBT1, SFN, SFPQ, SFXN1, SH2B2, SH3GLB2, SLC12A2, SLC17A5, SLC1A4, SLC29A2, SLC35C1, SLC35G2, SLC39A14, SLIT3, SMARCE1, SMNDC1, SMURF1, SMURF2, SNRPG, SNW1, SNX6, SREK1, SSNA1, ST3GAL5, ST6GALNAC4, ST8SIA5, STK17A, STK39, STMN2, STX10, SUPV3L1, SWAP70, SYNJ2, SYT1, SYT11, SZRD1, TACC1, TAF1, TBC1D22A, TBC1D5, TCF3, TCFL5, TCTN1, TCTN3, TGFBR2, TIGAR, TIMM17A, TMC5, TMEM183A, TMEM41B, TMEM59L, TMEM94, TMEM9B, TNFRSF10C, TNFRSF10D, TNFRSF12A, TNKS, TNPO2, TNS4, TOM1L2, TOR3A, TOR4A, TP63, TPM4, TPPP3, TRABD, TRAPPC14, TRIM2, TRIM68, TRIM8, TRIM9, TRIP4, TRIT1, TRMT61B, TRPM4, TSC22D2, TSG101, TSPAN1, TSSC4, TTC12, TUBA4B, TUBB2B, TXNIP, UBE2G1, UBL5, UBTD1, UGT8, UNC93A, UPF1, URM1, USP20, VAPA, VARS1, VEZF1, VGLL4, VPS35, VRK3, WASHC3, WDR41, WDR55, WDR82, WFDC2, WWP2, XAB2, YAF2, YJU2B, ZBBX, ZBTB43, ZCCHC8, ZDHHC24, ZFAND6, ZFHX3, ZFP36L1, ZHX2, ZNF10, ZNF134, ZNF140, ZNF669, ZNHIT2
